Source: Rummagene, which extracts columns of genes from supplementary tables. Genes are given as human symbols even where the study used another organism, and not in the table's order.

Genes (9): BANF2, BYSL, CDCA2, FASTK, FLVCR1, MAGEC2, NUCKS1, SPINK1, TUBB
Column: 12967_2025_Article_6560.nxml-Table_2-Gene_symbol

Genes (57): AMMECR1, ASPM, BANF2, BYSL, CCNB1, CCNB2, CCNE1, CCNE2, CCNF, CDC20, CDCA2, CDCA3, CDCA8, CENPF, CENPW, DDX55, DLGAP5, DTL, EXO1, FASTK, FEN1, FLVCR1, GPATCH4, GPC3, HOXA13, KIF14, KIF15, KIF20A, KIF4A, LPCAT1, MAGEC2, MDK, NEK2, NUCKS1, NUF2, NUSAP1, PBK, POLD1, PRC1, PRIM2, PRKRIP1, RACGAP1, RRM2, SACK1D, SCNM1, SKA1, SKA3, SOX2, TCF19, THEM4, TOP2A, TRIM71, TRIP13, TUBB, UHRF1, WHRN, ZFP41
Column: 12967_2025_Article_6560.nxml-Table_3-Gene_symbol

Genes (90): ADH1B, AMMECR1, ANLN, ASPM, AURKA, BANF2, BYSL, CAP2, CCDC170, CCNB1, CCNB2, CCNE1, CCNE2, CCNF, CDC20, CDC42BPG, CDCA2, CDCA3, CDCA8, CDK1, CDKN2A, CDKN2C, CDKN3, CENPA, CENPF, CENPK, CENPW, CEP55, CFAP36, CHAF1B, CTNNA2, DDX55, DLG5, DLGAP5, DTL, EXO1, EZH2, FASTK, FEN1, FLVCR1, GABRE, GPATCH4, GPC3, H2AZ2, HOXA13, KIF14, KIF15, KIF20A, KIF23, KIF4A, LPCAT1, MAD2L1, MAGEC2, MDK, MELK, MRAP2, NDC80, NEK2, NUCKS1, NUF2, NUSAP1, PBK, PHLDB3, POLD1, PRC1, PRIM2, PRKRIP1, PSIP1, RAB3B, RACGAP1, RBM24, RRAGD, RRM2, SACK1D, SCNM1, SKA1, SKA3, SLC7A11, SOX2, SP5, SPINK1, TCF19, THEM4, TOP2A, TRIM71, TRIP13, TUBB, UHRF1, WHRN, ZFP41
Column: 12967_2025_6560_MOESM1_ESM.docx-1-Gene_Symbol

Paper: PMC12153190
